Paper: PMC13507341
Gene lists read by software from the paper's tables and supplementary files (Rummagene). Names were converted to human gene symbols, whatever the organism studied; row order is not kept.

Column: 41408_2026_1606_MOESM1_ESM.pdf-2-Mutation_category
Genes (13): TET2, ASXL1, NRAS, KRAS, DNMT3A, NPM1, IDH1, IDH2, PHF6, JAK2, EZH2, KIT, PTPN11

Column: 41408_2026_1606_MOESM1_ESM.pdf-3-Unnamed_0
Genes (11): TP53, RAD21, SRSF2, CEBPA, GATA2, U2AF1, RUNX1, WT1, BCOR, STAG2, SF3B1
